Paper: PMC10423750 (part 2 of 5)
Source: Rummagene, which extracts columns of genes from supplementary tables. Genes are given as human symbols even where the study used another organism, and not in the table's order.

Column: NIHMS1878882-supplement-9.xlsx-Sheet1-Supplemental_Table_4_ICM_vs_NF_Differential_Gene_Expression_related_to_Figure_1
Caption: I cells (n = 457), and macrophages (n = 415) (Figures 1D and S3A; **Table S4**)
Genes (2270): CTPS1, NECAB1, ABCA6, BCKDHA, CELF2, RAI14, GNG7, LIMK2, SMIM3, PAFAH2, MEGF9, SPATC1, NBPF1, ASPA, ENPP2, CCL11, INPP4B, ATOH8, SLCO2A1, IQGAP1, ZNF98, MYO5A, KCND3, SLC6A1, SHLD2, ARHGAP1, COL24A1, SMARCD2, ENO1, LAMA4, CAMSAP1, MTA3, IP6K1, ARHGEF6, DYRK1B, RAB11A, RAMP3, RPP38, LAMC1, CD36, PRICKLE1, SUCO, COL23A1, SH2D4A, VAT1L, SEC61A1, IGF1, POMT1, LRP4, SRGAP1, ALG13, COL4A5, GLI3, LDHAL6A, GATAD1, ENY2, ITGAM, NME9, SLC16A12, SRPX2, EDN1, GLIS1, CALCRL, DMGDH, RAI2, SRGAP3, SLC25A13, ZBTB37, HEXB, TJP1, PLA2G5, TMEM273, SESTD1, CACNB4, FKBP1A, NBPF19, SPNS2, LPP, USP3, RAD51B, GALM, NUBPL, NISCH, AGMO, STK39, PLXNB2, MEOX2, KMT2A, AKAP11, SNW1, VCAN, TERF2IP, ACVR1B, IFT52, MOB3A, ENOSF1, ASMTL, EFNA1, LINC02798, USP36, CYP4X1, REDIC1, CLIP4, CRACD, PLCB4, SGMS2, CYRIB, LRCH2, BIN2, ARMC9, ANKRD6, B3GNT5, AFAP1, PHACTR3, JAML, IRAK3, SYNE3, ATF7IP2, PSMA3, HIP1, CRLF1, FNDC3B, BACH2, SUDS3, CYP4Z1, CDKL5, COL3A1, SYNE1, SNX30, PTPRN2, DNER, PDE7A, SLC6A6, GRAMD2B, OSMR, PRKAR1B, RUNX1, TRANK1, SH3D19, ARMC2, ITGB8, PRMT2, SRA1, IL6ST, SEMA4C, CLMN, TTC39B, SLC39A8, AEBP1, RFTN1, GRM8, ABCA9, TMEM223, VPS13C, NIPA1, SPAG1, EDNRA, ZSCAN31, RREB1, PPIB, GCNT7, BTN3A1, CSGALNACT2, CEP85L, TP53BP1, SERTAD4, ZNF404, TAF4B, PLBD2, TMEM222, MSN, NDUFA6, PRPS1, IRAG2, FAT1, NLRP1, WTIP, ADPRH, CSRNP3, RABEPK, SETBP1, CCDC6, LRRTM4, ZNF600, TEK, ARID3B, NCK2, PLXDC2, RESF1, HAPLN1, CATSPERB, ARPC3, PLA2G2A, PLAUR, GPX3, ELANE, DDR2, DYNLT2B, DLC1, TVP23A, JCAD, FBXO16, RNF180, FOXO3, VTN, MYDGF, C3orf49, FMNL2, PITPNC1, VEGFD, RYR3, IPMK, PNISR, RTN4, NMRK2, KIFC3, TMEM255B, NDUFAB1, PLAGL1, CCAR2, PTK2B, SPSB4, RNF130, LYSMD3, MCAM, NAGK, TMEM233, PDE4B, IL27RA, PHF12, HMCN1, BRIX1, SERBP1, CHPT1, WDR41, SSR2, CEP68, TRIM25, ME2, USP33, KDM5D, TBX3, ALDH1L1, LIN52, RHBDF2, KCNMB4, PPP1R12A, SNTB1, FMN1, PRKD1, SGCB, FCF1, PLD2, EVC, CDH11, INTS6L, RNF220, RABEP2, FAT4, MED21, CHST9, TLDC2, KLHL4, FUS, DCN, BCLAF3, KIF13B, NEO1, ANKRD36C, ZNF551, LEF1, HK2, SULF2, MID1, ADD1, PROS1, MYO1C, PLEKHG1, PRELP, M6PR, MARCO, CYGB, TCN2, CARS1, CLMB, EPC2, LDB2, DZIP3, ZNF17, PCM1, CEP112, SAMD12, FBXL5, NINL, PLEKHA6, PHLDB2, DOP1A, ZNF846, ABCG2, SNAI3, RECQL, DLL1, DYNC2LI1, SLCO2B1, SNRPE, NEK11, RHOQ, TC2N, KLHL31, RIMKLB, PDS5B, ADAMTS9, TRIM45, THBS4, GNA12, RAC1, SCRG1, EHBP1L1, VASN, ARHGAP26, CDIP1, DRAM1, CLTA, CRIM1, STK38L, GLI2, RTTN, RUNX2, DYRK2, REPS1, MAFK, NRDC, CTDSPL, FAM227B, ENTPD7, PSMA1, SPIN1, SLC9B2, RGS12, AKR1A1, GUF1, MPV17L, ABHD6, EHD1, NOD2, LHFPL2, USP48, IDE, MAML2, ADAMTSL4, CEP128, SMARCD3, CGNL1, ABCA5, TNS2, SPC25, THUMPD1, JAM3, TRIM22, ERG, RANBP3, NLGN4X, COPS8, SMC4, BLVRB, ARL15, PLEKHH2, ADGRB3, PDE8A, NRP1, SESN3, SLC9A7, ZNF704, PPFIBP1, TSPAN14, TMEM8B, OSBPL9, ACAP3, MYLK, FZD1, COPE, CLEC14A, TRPA1, PCDH1, NECTIN1, APOL3, ZFP64, SPTBN4, LIMS2, ACSM6, THOC7, TIE1, TMEM178B, MKLN1, DOCK10, SH2B3, KYNU, POP1, TTC12, PAGR1, HRH2, TUT7, HK1, DUSP5, MSH2, FLRT2, VGLL3, PTPRB, TMEM53, LIMA1, GATA6, BICD1, CATSPER2, FBN1, HTATIP2, PLD5, DIRAS1, MDM2, PPP3CC, LPAR6, ANPEP, USP45, RAB40B, SPATA6, RNF13, ADGRF5, TTF2, TEX2, VEGFC, CCBE1, PID1, KLHL21, SLC26A11, DOP1B, TCEA3, DIAPH3, COX17, ARHGAP21, JADE1, C5AR1, SPTLC2, AFAP1L1, SYNJ2, TNFRSF21, STEAP4, SEC14L2, SRM, B4GALT5, MFSD6, DRC11, TMEM87B, PIK3R6, SNED1, CLDN5, SEC13, DCLK2, SYN2, WIPI1, FBLN5, BPTF, NAV3, GNPDA1, ACSM3, REV3L, CREBL2, COPG2, LOXL2, PKN1, MACROH2A2, DIMT1, FCN3, CNIH4, FGF10, POLR1A, XKR4, TTC3, SLC2A4RG, ARID5B, SPOCK1, SHISA3, LAMC2, ARHGAP44, KLHL2, FBXL14, NPHP3, NHSL1, SYNPO, CARD8, GGT5, DNAJC10, KCNJ8, ZC4H2, KIAA0319L, DDHD1, KIAA0513, JHY, STAB2, KCNN3, TSC22D1, ST6GALNAC3, SHE, C1QC, MYO1E, RAD51C, DNAJC2, MYO1F, ZMYM4, SELENOS, NHERF2, IFI44L, SLCO4A1, GSAP, KIAA1549L, ADH1B, LDLRAD4, SLC36A1, RAP2C, KLF6, SIN3B, CBFA2T2, GPSM2, CDH8, IL34, SLC12A9, TTC19, TIMM10B, ID1, CAST, LSP1, SLIRP, HACD3, PTPN22, C1orf198, PGCKA1, TBC1D12, BCAT2, SPINT2, PRDM1, CENPP, C11orf58, NBPF12, CARNS1, GIMAP1, BCL2L1, IL6R, ARHGEF26, TRIM56, MRPL3, RNF111, IFI30, NPAS2, CRYZ, PRKAA1, OSBPL11, PLIN2, HYAL2, SERINC3, PLAAT3, FGR, PRSS23, ME3, SLC44A5, SGIP1, RASSF8, GTF2F2, NMT2, NFIC, PATZ1, ZEB2, LMAN2, OPHN1, PRR5L, SOX5, ARHGAP18, CMSS1, MGMT, GOLGA6L4, SEPTIN9, AKNAD1, OMG, GLRX, PTPN21, SSX2IP, BMX, TANC2, SLC23A2, AGAP1, AFAP1L2, ENOX2, VEPH1, TACC1, IFT43, POC1B, TTC14, STING1, RARS2, PPWD1, UACA, SEPTIN11, INPP5D, TRIM5, EMP2, CEBPZ, FILIP1L, ANKS1A, SLC48A1, F8, S1PR3, HLA-DMB, UPP1, CERCAM, NUCB2, EMCN, MAP3K7CL, PLEKHM1, LCN10, LAMP1, ZNF540, CMKLR1, SSH2, SLA, SPATA21, EHD4, VPS35L, SPTAN1, SLC43A3, KIAA1328, IL18, SNRNP35, CORO2B, ITIH5, TRIP10, GRB14, N4BP2L1, SIRPA, SORBS3, IL15RA, PNO1, TPM4, CASP7, MOB3B, CAPN3, LRSAM1, EPB41L4A, WLS, FSD1L, ABCB6, POSTN, BZW1, ESR1, CDR2, TENM4, LCN6, CDH6, SNCAIP, TTI2, NLGN4Y, CEP78, TNS3, SF1, PTGR1, SYTL1, CNEP1R1, PCNT, TLR2, ZBTB46, HMOX2, MYH6, FGF13, VGLL4, WASF1, MTHFD2, NSFL1C, ANKRD50, CHST11, NADK, MAML3, SLC2A13, WWC2, A4GALT, SURF4, AHCYL1, SGTB, INSYN2A, PML, FAIM2, COL4A2, AMT, DIP2A, RECK, KYAT1, NEK3, NGF, RBPJ, SLC43A2, ECE1, CYP7B1, TMEM231, BCL2L14, BHLHE40, MEAF6, KLHDC1, NKTR, EDIL3, GPR173, PPTC7, MICAL3, GPHN, CCDC148, GMFB, LCP1, CCNG2, BCKDHB, CLEC7A, VPS13A, SYN3, CHN1, HSPA5, DISC1, SIGLEC9, GLCCI1, SH3YL1, SMARCAL1, EPHB1, CYTH3, ARK2C, VTI1A, NAMPT, MACROH2A1, PLIN5, CPXM2, NRXN3, VAV2, UBA6, ARHGEF9, ZC2HC1A, ANXA3, MICAL2, MATN2, ALOX5, NIBAN2, IFNGR1, AKR1C2, TGFBR2, IFFO2, CAB39L, FBXW11, ARHGEF17, EXD3, DIO2, ITPKC, PNCK, NUDT5, PLEKHA1, FNBP1, ZNF565, TSPAN32, GIMAP7, NSD2, COLGALT2, NAV2, VIT, TSKU, EGLN3, EMC10, SFPQ, HELB, PRDM5, OFD1, MVB12B, KLHL28, RERGL, MTSS2, OSBPL2, DZIP1, EEA1, RBFOX1, CTPS2, MRPS25, P2RX7, CBR4, TVP23C, SH3PXD2B, SMAD3, DENND4C, ARHGAP25, DOCK1, RAB8B, KLF9, ZNF532, NDUFB9, SAT1, C3, TRPM3, CCDC125, NPC1, SRPK2, ATG13, MTFR1, TMEM132C, GADD45B, LIPA, INSR, MYOF, ADIPOR2, HMGCLL1, PTN, WDR27, SLC1A5, BMPR2, NFKBIZ, TTC8, AK5, IFIT3, ELF4, FEZ1, CD58, SCN3A, LIMCH1, AFF3, COL12A1, KCNH8, GORASP1, FZR1, SEC31A, FMO2, HIPK3, TES, PARVG, DENND3, NRP2, TMEM248, COL21A1, COG7, MAP3K8, ABTB1, TAB3, EFNB1, EXT1, C1QTNF3, NUFIP2, NT5C2, HYAL4, PIM1, ARHGEF7, CD164, TSPAN31, EPB41L1, CAPN2, SLC25A25, TM4SF1, AK9, CCDC180, CNST, STAM, DESI1, REEP5, SFI1, EFCAB11, EP400, NCOA7, DDX3Y, CYBRD1, AMMECR1, RAB10, SLC9D1, APCDD1, SRPX, UBAP1, ERCC4, PIK3R5, CASD1, LARP6, PCNX2, TNFRSF11A, H2AJ, DNHD1, CD302, KIAA1671, GDAP1, ACVRL1, DNAH14, ADGRA2, NOVA1, SSH1, BBS5, PPM1F, BCL7C, SWT1, CPQ, PDE4D, PRDX6, TRIO, GDAP1L1, ESR2, FARP1, SMARCA1, RARRES1, SND1, PNPLA8, UQCC5, TMEM39B, KCTD8, ZBTB7C, SYTL2, SHROOM3, TMED2, NAALADL2, SPARCL1, KCNIP1, KDM2B, IQSEC3, VPS41, PLA2G4C, STON2, WWOX, LRRCC1, GCLM, PPP2R3C, RHOBTB1, CYP4B1, RGS17, PTBP3, ARHGAP31, CTSC, FGFR1, DYNC2I1, STK17A, PAMR1, CPSF6, LPCAT2, NTN4, DHODH, DNMT3A, NCK1, ASB3, BNIP3L, NQO1, CCDC47, SHROOM4, FAM117B, PDE4C, ATP9A, CCDC192, ZNF207, TRAF3, SEMA5B, EIF3B, SPDYE1, SMAD9, PLA2G6, HS6ST1, TPO, ANGPT2, CD300LG, KATNAL2, ERAP1, SPSB1, ZNF318, NRK, SLC45A4, PACS1, ARHGAP22, ZNF730, ABCA3, SPRY1, SH3KBP1, TMBIM1, BPHL, NCOA3, C2orf92, ATP6V0E1, TMEM179B, PPARG, PPP1R17, PIGF, LAMB1, MAN1C1, TAF1D, CABP1, NKAIN2, ITGA1, PIGU, IQCN, PDE7B, SEC11A, RETSAT, TMEM65, SVIL, EGFLAM, WDR26, ATP6V1D, BBS9, OCIAD2, TICAM1, MAGED2, TBC1D22A, CGGBP1, CPPED1, ACBD6, ACACB, ARHGAP32, HS3ST2, AOAH, C1R, FLRT1, PIGN, EPDR1, ANKRD29, SARM1, FMO4, NMT1, ACKR3, TTC38, PRMT7, STXBP4, TNFRSF14, PPIL1, NRG1, EML4, APBA1, PXK, HTT, SCARF2, ERCC5, PLSCR4, CNN3, EYS, TRAF5, KIF13A, MAOA, WNT5B, PRRT2, VSIR, GANC, IMMT, EFCAB13, FAM13C, NHEJ1, INTS3, CEP120, RCC1, DDAH1, CFAP97, GOLM1, RASSF4, PRKCH, PLEKHG5, LSM6, MN1, LIFR, CDK14, ANTXR2, ASB18, TRIM14, ERN1, ZHX3, RBMS3, SERPING1, ADGRD1, TCF7, DGKD, KANTR, DZIP1L, QSER1, LEPR, SLC1A7, ASTN2, SOAT1, DPP6, TRIM33, SDHD, EDA, GAS7, EMC7, GNE, ANKRD10, SLC16A3, MYO7B, MACF1, CYB5A, MED8, KANSL1L, DOK5, C1orf162, RPA3, BCL6, MAFF, OLFM3, TBL1X, IMPA2, SLC5A9, CPM, CCDC12, CDK6, EIF2S2, RASAL2, SMC5, ZNF441, NRXN1, NFKB2, SYT11, MAFG, MLXIPL, ABCC1, LAMA2, ERP29, CD72, SLC36A4, IL12RB2, TAMM41, NOL4L, NFYB, DNMBP, ERMARD, GRPEL2, FRMD4B, UGP2, CTNNBIP1, HIPK2, TPK1, ACSM1, LOXHD1, SEC16B, GSR, SLC16A9, GATAD2A, DARS2, GARRE1, STAG1, GNL3, MAMDC2, PKIG, TMEM132B, MAP2K5, CORO6, ADAM19, PDGFRA, HVCN1, ZNF521, SULF1, AMPH, RPGR, GASK1B, TSHZ1, ERRFI1, ERGIC1, UGGT2, SLC25A37, BANK1, TXNDC16, LRP1, CACNA2D3, ARHGAP42, CCNJL, DNAJC13, ARHGAP15, CNTRL, AZGP1, TTC13, ADAMTS17, WDR19, RASSF1, HHIPL1, EMP3, ALCAM, FGD2, TMEM150C, FABP5, RUNX1T1, PPP1R11, CCDC93, STAT6, TTLL3, SFXN2, RNF144B, SDC2, PIK3IP1, LGMN, MNMIP1, MITF, GNAO1, ZNF423, RCBTB2, STX16, PEX3, ZNF213, CHST7, FGD4, EIF4A1, CD248, STAT4, TXNDC9, TRAF3IP2, TMED5, RAB7B, SH3BP4, CRTC1, HPCAL1, MTSS1, MOCS1, RBM25, ADA, CPLANE1, EBF1, NUF2, SPG21, CLEC2D, CEP43, APOD, PCED1B, EIF2AK2, IL20RA, SV2C, MINDY3, AP2S1, GFRA1, TMEM39A, NPEPL1, ADAMTS3, ZNF630, CALD1, MUSK, ZNF189, PRR5, NFXL1, PURG, CKMT2, CD53, TBC1D16, NTRK3, C1RL, INTS6, STIM2, ZDHHC20, DNAAF9, CFAP54, RHBDD1, CAMK2A, TMEM243, ZNF821, TMCC3, MAP2, OVCH1, FGD5, INTS2, KANK2, AKAP7, TIMP4, MAN1B1, TFE3, RAB3C, MAPK8, ADAMTS12, TIGD7, FBXL7, REXO5, HLA-DPB1, PCOLCE, CC2D1B, NRL, ITPRIP, ZNF250, ANKUB1, LMAN1, DOCK8, MBD2, ECSIT, NEGR1, EHMT2, WNK3, TLR4, ZC3H12B, PPCDC, LRRC27, CORO1C, PDZD2, GNL1, SLC60A2, ZNF682, PNKD, CHCHD6, KGD4, EMG1, PTPRG, IFI44, BCAR3, FCGR3A, SUGCT, FAM114A2, SLC26A5, FAP, FIZ1, PTX3, ZNF736, ITGA5, SLC9B1, FAM78B, PTBP2, NDE1, FREM1, MKRN2OS, WSB1, TNFRSF25, GARNL3, ZNF7, SENP7, NHLRC3, GNB4, COTL1, SLC25A29, PTRH2, LGALS3, BTBD10, SCFD2, MAP2K1, PIR, ANXA2, DGKB, PTPRT, TESC, NR2C2, GOT1, TEX10, GRIK1, ZNF331, WARS2, KMT2E, UBXN11, GPR137C, SIPA1L2, NUDT13, JARID2, FKRP, PODN, LARP4B, ZNF433, CLN8, ZNF710, TANK, AHNAK, CLIP2, PHLPP2, SSC5D, C1QB, SCARA5, FRMD4A, IGF2R, PRKD2, ELAPOR2, CD59, THBS1, ERI2, RUVBL1, SOD2, ZNF160, GRB2, PPP2R2B, NTF3, TPST2, HLA-DRB1, LNX1, SYNE2, HNRNPH1, PTPRF, MED14, COXFA4L2, ZDHHC9, NCAM2, P3H3, LYRM9, DNAH1, ZNF117, MAVS, DNAAF4, THBD, POLR1G, EYA2, CD276, MRGPRF, NUDT4, CNTN4, CIP2A, PHLDB1, MPRIP, ARID3A, ELK4, TMOD3, CIITA, CAB39, PPP1R3B, PRRX1, ZNF235, RNF168, KCNAB2, MCF2L, RNF175, ARHGEF28, CHD6, DHRS7, PKD2, RNF152, HSD11B1, HECTD4, PAM16, GLS, TMC6, PSMA6, ATL3, SLC8A1, KIAA1755, CBL, PUS7, CAMK2G, COX20, BCL2, SPARC, KCNE1, ZMAT1, DCLK1, SERINC5, ARPC1B, HEATR6, ACOX3, BOC, UPP2, ITGA8, UBASH3B, GOLIM4, UBAC2, SCN11A, CNTNAP2, PHAF1, DOCK6, ATP2B1, CYLD, MFGE8, COX5A, SERPINE3, TTC7A, DTX4, BBS2, ZBTB4, GPR155, CDH19, SLC9A8, MPZL1, MDFIC, PTH1R, ITPR2, YIF1B, ITGAE, MYO1D, TMEM108, CDK5RAP2, ARMC8, DDX10, KIF3A, HTRA3, PUS10, POLD2, IL1RAPL1, SHMT1, MCFD2, P2RY8, HLA-DQA1, REV1, CNIH3, GM2A, KCNB1, LDLRAD3, TM9SF1, POLR3E, ESRRA, TM2D1, CHSY3, DAAM2, CTSL, PCBP3, KDM6B, NAB1, RER1, TXNRD1, ZFP82, GINS3, TNFRSF19, EFCC1, OXNAD1, SIPA1L1, ABHD5, LRRC8B, CREB3L1, BTBD9, LRRC4, CFD, SEPTIN6, NCR3LG1, ITGAL, TLE2, SAMHD1, GUCY1A2, CTTNBP2NL, RASA1, TGIF2, CDC42BPB, LRRC8D, DAB2IP, PROCR, FNDC5, CCDC88A, ALDH5A1, UFM1, TBC1D9, CSAD, DST, FAH, SMOC2, MEDAG, NIN, HEPH, HLTF, CHODL, CUBN, CARMIL1, EFR3B, CD109, PLA2R1, WDR83, ADAMTSL1, BRD10, DIAPH2, MX1, MPDZ, TRERF1, CAMK2B, CRYL1, SP100, TBC1D32, DRC9, DDB2, LMCD1, G6PD, AMZ1, HERC1, PTP4A2, A2M, EPHA4, CDRT4, FES, DSCAML1, ETV6, SLC25A18, CSDC2, PDGFRB, CUX1, GRXCR2, COL4A4, CLASP1, DLGAP1, PC, RPH3AL, ARHGAP28, ZFP90, CMKLR2, TENM3, IFT140, SOHLH2, STXBP2, HIBCH, UCHL3, ZNF365, EPS15L1, RASGRF2, INKA2, NBPF14, FAM217A, FABP4, FHL5, C1QTNF1, ZNF490, NHS, AZIN2, GNAQ, CREB5, MON1B, SOBP, PSEN1, PRSS48, AKT3, BACH1, HGF, POLR1C, GNA14, DARS1, RIC1, NABP1, ZHX2, JAK1, PCSK2, EDDM13, RELL1, INO80E, MICOS10, TTC7B, CAV1, AKR1C1, EEIG2, AOX1, RORA, RCN1, EFHD1, SMO, MAP6, SLC25A45, XAF1, ADCY4, NMD3, HMGB1, PDE10A, SASH1, CCDC149, SYT17, PNPLA7, ERP44, CLVS1, PKN3, ADRA2B, FLI1, DPEP2, GABBR2, CCNH, MBOAT7, COQ10A, SCART1, ANGPTL2, RELB, SLC4A7, CHIC2, GUCY1A1, SLC44A1, PREP, CNTNAP1, ANOS1, AZI2, ADAMTS14, ACTR3, FSTL3, POGK, HIVEP2, SLC16A4, SPCS2, DIP2C, ZCCHC14, PDXDC1, BLCAP, CBLB, ALPL, SIRPB2, SHISA9, LRIG1, PRELID2, FRMD8, BLTP1, TG, CALCOCO2, PHLPP1, ABHD3, C1S, ZNF559, EIF4G3, CRLS1, DHRS3, MUC6, IL10RB, FLVCR2, SLC19A2, ZNF518A, PKP4, ST3GAL5, SLC12A6, EPHA3, MAP3K6, RPN1, QSOX1, MSH3, QTMAN, SMAD6, SLC1A3, BLTP3B, PELP1, TRIM66, CSF1R, CCDC7, SYTL4, RASA2, FXYD6, CMTM7, P4HA3, NOCT, ARVCF, JADE2, BCL9L, SLC22A4, CARD6, PELI1, CSNK1G2, IQSEC1, KRI1, PHACTR2, BTBD8, ANKRD36B, FGF7, DRC2, WDR47, ADGRL3, ARL13B, HLA-C, NKAIN3, RFNG, SPATS2, CCDC191, NBEAL1, PROM1, LAPTM4A, LCA5L, SMCHD1, RAPGEF5, CYBA, FAM111A, ATP6V0A1, SNX14, CREM, ALMS1, NCOR2, FYN, SLC11A1, OGDH, CARHSP1, ASPN, AGFG1, DDX60, MAN1A1, HERPUD1, CCDC14, ZC3H12C, PRTFDC1, SNAP23, BAG2, DIPK2A, TMEM44, PDZRN3, DNM1, FOXN3, MRPS15, ADGRG2, PDLIM7, SORL1, CD28, RNF185, ACTN1, TM7SF3, WDR6, OSBPL7, PPFIBP2, CPNE8, LTAP1, SAR1B, ZNF516, FGF14, PDE1C, PDE5A, NRG3, SEZ6L, SNX3, TMEM204, ANGEL1, SPEF2, HAVCR2, SREBF2, CYRIA, ZBTB16, NOTCH3, FKBP15, NR3C1, FNBP1L, SLC38A6, KAZN, GPR135, VSIG4, ARF1, FIG4, GALNT15, RGS11, CHRNA7, PRDM2, SERPINF2, NMRAL1, TACC3, ARHGAP10, ACE2, AIF1L, PFDN1, DENND2B, CCT3, UNC13B, NALF1, CD163, BICC1, COL1A1, IL4R, CBX7, GABRE, COL14A1, SANBR, SNTG2, NFE2L2, TNS1, PTPRJ, SLC29A3, CRISPLD1, STXBP6, INTU, FAM174B, CRPPA, MYBL1, HMGN1, PLOD1, ABHD17B, IL17RA, ATXN1, SUN2, FOXP1, PIK3C2A, MAP1LC3A, TMEM184B, RPA1, TMTC1, CHURC1, SLC43A1, FKBP5, GPCPD1, NCOA6, AFF1, TOP6BL, CD38, RAB23, EDNRB, TSHR, RSL1D1, KLHL13, PLCZ1, PLCE1, RNF115, RANBP17, ZDHHC5, TMEM178A, WRN, DTNB, ZDHHC14, ITGBL1, GRID1, MTRFR, APLF, TMX1, L3HYPDH, SLAIN2, CNBD1, SPAAR, SH3PXD2A, PHF10, IL18R1, NDST1, DLST, POLG2, TGFBR3, LRRC17, DNAH11, STAT5A, ITGB2, SSBP2, OGFRL1, DNAJC1, PLA2G4A, RDX, ARID4A, HNRNPC, PLOD3, CYS1, LRRC2, LTBP3, JUP, ANKS3, RGL3, OS9, PRDX4, MGST1, AKAP19, ASS1, BCL6B, TWIST2, DCUN1D4, RBL2, FAAH2, POLA1, RHPN2, ATAD5, TTLL7, DHTKD1, EBF2, ZNF14, OPCML, TRA2B, AGTR1, VASP, GRIK2, TBCD, HSD17B11, CD47, TTC39C, MYH10, MEF2A, CALR, GATA2, CRAMP1, GATM, TLL2, CAP1, ANKRD36, PAPSS1, SLC47A1, PAICS, ZNF346, YAF2, PPFIA2, IQCK, PGD, INSYN2B, NAA11, NPTN, SERPINF1, ATP5MK, TNFSF13B, PPL, PRTG, IFITM3, PKHD1L1, TRIM27, TINAGL1, GNAI1, MTCL2, USP11, PHACTR4, LSM8, GSE1, CCNC, MTMR1, AQP1, VASH2, CCDC3, SLC38A7, PPM1K, HSD17B14, ANGPTL1, CMTM8, COPS4, TBC1D2, HIVEP3, ELMO1, RGL2, ADAMTS2, NCBP1, ATP1A1, CFLAR, TK2, LONRF3, VRK2, GABARAPL1, NHSL2, CABLES1, NLRC5, RAP1GDS1, TMED10, MEGF11, TECPR1, TRPC6, TMEM45A, KIAA0040, RABGEF1, CDC42EP4, FAR2, NID1, BNIP3, AIFM2, EXOC7, LRMDA, HOGA1, TMEM134, UFL1, TPRG1, TUBB4B, FRZB, RIPOR3, USP9X, NTM, TSPAN5, PEAK1, POLA2, PPM1L, TRAPPC12, COG6, AGBL5, MTM1, TPM3, SFMBT2, CYP4V2, SPATA1, FMNL3, XPNPEP1, LMO3, PTCH2, RUFY2, ABO, CTSA, MRTFA, BCL2L11, PDE3B, RALGPS2, MRTFB, GCC2, PKD2L2, SYCP2L, MAP2K6, MMP24, FRMD3, CYBB, DEPP1, IFT25, RHBDD3, SGK1, ENC1, WDR12, KANK1, PBX1, CLN5, GSN, SPTLC3, CCDC196, HIF3A, PHYKPL, CPNE4, ZNF366, CD200R1, CCN5, DOCK7, SEMA4B, RNF157, ZFHX3, EPHA6, WASF3, PCNX1, ELF2, LRRC1, EPOR, MAP4K4, ST6GAL1, TET1, ARHGEF10L, KCNS3, ALG1, PRKCE, MTREX, THRB, SCAMP1, LRP6, ASIP, ARHGAP19, HERC6, SMARCC1, CATSPERG, SLC25A24, TTPAL, APOL1, VSTM4, SCD5, NEURL1B, AKR1C3, TGFB3, ZNF273, MCU, POGZ, LMF1, GSDMB, TNFRSF1A, MBP, MYEF2, FMNL1, DOCK5, CIRBP, FSIP1, GDPD5, TFPI, WT1, TMEM43, RGL1, ZNF277, PPIP5K1, RASA3, OSBPL10, SCUBE2, SUPT20H, RELCH, GPR17, PCSK6, UQCR11, FAXDC2, ACAD11, MXRA5, DNAAF5, USP53, PALS1, RASIP1, AGAP3, HSPA12A, MOSMO, L3MBTL1, XPO7, RNASE4, PLXDC1, NPNT, CD63, DYNC2H1, NIBAN1, NAGLU, ZNF154, FLT4, SMYD1, COL5A3, SAMD9L, HHAT, HDHD5, CCDC171, CCDC68, SCAI, BEST1, LEO1, OXSR1, MANEA, LAMA3, BLM, DPYD, LMX1B, IL1R2, GBP2, LOXL1, PLK2, DNAJC18, KALRN, TM7SF2, FAM107A, IL15, MARK3, NREP, ALG14, SERPINA3, LILRA6, ZFP3, ZNF251, LCAT, MYO1B, HS2ST1, SOX4, ZNF789, CEP89, GLYATL2, RNF217, RIN2, DUSP16, E2F3, ELP1, FNDC1, PRDM6, CSF1, DPYSL3, IL1RAPL2, SMARCA5, SLC39A11, OSBPL6, STPG4, FBXO38, RASSF2, FSAF1, NOTCH2, DBT, TAF1, PPIP5K2, SUSD4, TMT1A, APBB1IP, CD163L1, C5orf15, ITGA9, TALDO1, HIBADH, GPC6, SLF2, ATM, RTRAF, VPS37A, DDX21, SUSD1, SCLT1, TIMP1, SCCPDH, JOSD1, UNC5B, SLC1A1, NNMT, CEP290, FANCL, MED6, HDAC9, MAP3K7, SAP30, LPAR1, LRP5, KLHL26, B2M, EML1, SLC22A23, SULT1B1, PARP9, NDRG1, PDCD1LG2, TIMP3, TTC28, ADAMTS5, ENG, NBDY, SNRK, COL16A1, SCN9A, CASK, GBE1, ZNF236, PALD1, FOXO1, PAK3, CAMKK1, C1QA, ARGLU1, EFCAB6, CHST15, CCDC102B, CAMKMT, PAWR, ANO1, TM6SF1, P3H2, ITM2A, EVL, AFDN, SPDYE5, LRCH1, FBXO42, TCIRG1, SHB, KLHL5, IRS2, PHC2, GRK5
